Paper: PMC7338995
Source: Rummagene, which extracts columns of genes from supplementary tables. Genes are given as human symbols even where the study used another organism, and not in the table's order.

Column: mmc9.xlsx-Sheet1-1_cluster_down
Caption: Supplementary data 9
Genes (810): ADIRF, ARG2, HTRA3, PIM1, HKDC1, DUSP5, S100A1, TMSB15A, LIF, VAT1L, CPN1, CNIH3, POLR3G, APOC1, MRGPRX4, MOCOS, PLA2G7, KCNN4, FNDC10, FGF13, CITED4, IL12A, PRDM8, LYL1, FAM9B, OIP5, GPR55, RAC2, FCER1G, IL18, LOXL4, TRAF1, GFPT1, SLC24A2, POLE2, MFAP2, ARL14EPL, HOXB9, NPPC, NAT16, RAD54L, KCNMA1, IL20RB, NES, KCNJ18, NEDD8-MDP1, FANCD2, TMCC3, REM1, HR, RMI2, LAD1, ATAD2, RNF5, GPRC5A, TMEM158, CCL26, CEP128, PLN, ZP4, CLDN4, MELK, CDC6, QRFPR, PLK4, FHL2, CX3CL1, CAMK4, PADI3, CDK1, BUB1B, AMACR, H3C3, PTPDC1, GABRA5, TUBE1, GJB3, NPAS1, SYT1, SNCG, SPSB4, KYNU, APOA2, UNC13A, FGFBP2, PDE10A, GAL, SP140, ECM2, CLSPN, GADD45A, SOX8, AREG, CA9, CDCA2, PRSS33, APOD, SH2D2A, CKS1B, FAM167A, CSGALNACT1, NT5C1A, DEPDC1, SKA3, KRTAP19-1, JAG1, IL11, TRIM51, ISG20, MANSC1, TMEM244, TFF2, GRAMD1B, SOD3, SLC20A1, FAM20C, HHEX, NUSAP1, ITIH6, RAB34, SYCE3, KCNJ12, PFKFB4, XAGE3, BMX, WNT7B, PAGE1, CNTF, DLGAP5, C5orf58, TROAP, PCSK1, UBASH3B, SPATS2L, LPL, FGFRL1, TMPO, OCA2, CXCL8, H2AC21, SLC3A2, FUT1, MT2A, SFN, ITPR3, GRB10, ITGB3, H2AC14, SDC1, NPFF, B3GAT1, HMX3, ODC1, CAMP, NDC80, BRCA2, ARPP21, CENPA, MOK, PYGB, MYBL2, ZNF469, AKNA, CEBPG, SPOCD1, E2F7, KIF22, SEMA3F, PCK2, ACTN1, TRIB2, VEPH1, COL4A1, CEP55, SERPINE1, POC1B-GALNT4, MCTP1, CENPE, KISS1, FRMD3, ITGAX, PHF19, FERMT1, NHS, PTPRO, DPYSL5, KIF18A, LEF1, DLGAP1, COL6A3, GAGE12J, PCDHGB5, EPB41L4B, UPP1, RCAN1, PDCL2, PLEK2, TNFRSF10A, CCL20, URGCP-MRPS24, ROPN1L, GTSE1, STMN1, HAPLN1, IGF2BP3, RAD51, HMGB2, TXK, RNF182, TMSB15B, NRTN, H2AC20, NHSL1, TNFRSF6B, CTH, KIF11, OLIG2, CDCA8, PPARG, SPTB, NEIL3, DENND10, CYP27C1, WNK4, DEPDC7, LARP6, FOSL1, ADGRF1, PIMREG, CALHM3, TRIML2, GINS1, P4HA3, ARHGDIG, SGCG, SNRPB2, TAGLN3, AKAP12, CCNA2, EXTL1, NGEF, SIRPB1, MTHFD1L, GDF15, KCNG1, ANO4, PRKAR2B, TTK, CENPF, ABHD17C, ZFP42, GINS2, CCND1, CCNA1, KRT81, AURKB, GSN, PRC1, H2BC14, NEK2, CNTNAP3, AGMO, ANP32E, TSPAN18, GPR153, RRM2, LHX1, KRTAP2-3, TNFRSF8, B3GNT7, XRCC2, NTSR1, OSBPL10, EPHB1, TFAP2C, FAM241A, IRX1, NPAS2, FANCI, IL13RA2, TMEM154, PTPRR, ERCC6L, ENO2, BAIAP2L1, EYA1, GEM, FGFR3, ORC6, CDRT4, BUB1, SACK1D, SH2B3, PDE9A, SERPINA3, RGS17, ITGA1, PLXNA4, DUSP6, SHCBP1, CDKN3, BEX2, MAFF, CMTM7, INHBA, ADGRL4, TRIM62, PCED1B, PLEKHB1, CDCA7, PRR4, CTHRC1, LYZ, CIMIP2C, BARX1, CSPG4, PINLYP, CDCA4, S100A5, UCN2, MAD2L1, SESN2, ETV4, RAB17, MLPH, CD52, DUSP2, IL21R, CCNB1, BMP7, FAM111B, FOXL1, ASNS, RGS10, CDC25A, ZP1, INAVA, EGR1, PRELID3B, ALDH1A3, CDC20, CHRDL1, DUSP4, CDCP1, GRAP2, MND1, TRABD2A, BAGE4, WDR62, CENPW, FGFBP1, LMNB1, PTTG1, CCNF, TRIM39-RPP21, SLC35G2, SRPX, BLM, FCER2, TMC7, HPDL, SERINC2, CORO2B, PMAIP1, ADGRG1, ABCA6, TNC, MID1IP1, LRP8, CHST1, CD22, GFPT2, ITGA3, ITGA10, PDZD2, PLS1, CHAC1, ASPM, E2F1, BCAR3, B4GALNT1, UBE2C, SPAG5, CCSER1, ORC1, CATSPERZ, ANKRD55, TRPV4, ALDH1L2, SPINK4, CHST6, PRR11, TLR4, ZFP69B, ICOSLG, HPCAL1, ART3, GNAS, ARNT2, TRIB3, CKAP2L, TGFA, DHRS2, ANO1, ETV5, RBM14-RBM4, PXYLP1, UNC5D, KIF15, ZNF860, ANKRD1, TEX30, TMEM233, CTLA4, CD96, INSYN2B, ABTB3, KIF23, LDLR, POC1A, ARC, AURKA, ITGA9, SPRR2A, CSTA, GPT2, SULT1B1, PTGES3L-AARSD1, LY6K, SMS, MAP3K7CL, KIF14, SMIM1, H3C2, AEN, DTL, FOXD2, FGF12, SERTM1, CATSPER1, FBXO43, MICAL2, KIF21B, SPRR2D, TCEA3, SLC7A5, GBX2, BATF3, SPC24, A4GALT, CIP2A, AGAP2, CCNE2, PXN, KLF4, RGS2, INPP5F, LRATD2, KLRC3, TOP2A, PLAC8, KIAA1755, PTGES, B3GALT5, TFPI2, ZBTB38, PDGFA, CBS, VSNL1, LARGE2, ERO1B, H2AZ1, KIF20A, FRMD4A, ASF1B, ESPL1, STC1, SHROOM2, TMSB4X, SERPINB7, NECAB2, SPX, HMGA1, S100A2, SHISA2, PRRX2, GNG4, LYPD3, IL33R, INHBE, SLC6A15, SERPINA6, MKI67, CENPU, PDE2A, PPP2R2C, SPRY4, GALNT14, KCNJ15, GOLGA7B, ADM2, CHEK1, KIF4A, PGF, HASPIN, USP53, ACSL3, SOX11, SLCO4A1, LAPTM5, KRT80, PHLDA2, CDCA3, FSCN1, TFB1M, PMEPA1, ESCO2, ZWINT, KIAA0040, TSLP, LCN2, RASSF8, FARP1, KIF1A, OSCAR, TBL1X, SERPIND1, AARS1, VGF, RFC4, PCLAF, RAMP2, TYMS, PDE3A, GPR3, TRIM7, HS3ST1, MOSMO, ANLN, PTPRH, CAPS, PPM1J, RUBCNL, TIAM1, CCNB2, IL31RA, BIK, SKA1, PLK1, SERPINA5, PCK1, TIMP3, MYB, GJB1, ARHGAP11A, SGO1, MCEMP1, SMOX, CMKLR1, LONRF3, SH2D1B, KRT9, BAIAP2L2, BRCA1, COL4A2, MPP4, S100A6, LTBP2, NIPAL1, CSF2, MCM10, DCBLD2, RAB39B, LAMP3, S1PR4, FXYD7, TMEM190, RAET1E, LPAR3, HES1, F2RL1, ST3GAL4, RPH3AL, IQCJ-SCHIP1, SLC30A3, S100P, SRRM3, MCIDAS, HOXC12, EXO1, HJURP, PALM3, RUMY4, DDIT3, ANXA10, CDK14, PGCKA1, SLAMF9, STK17A, GRHL3, PSAT1, TINAGL1, RPS10-NUDT3, CAPNS2, TCF19, MYH15, MISP, SYTL5, MDFI, FRMD4B, OPRD1, MUC5B, LFNG, SH3KBP1, DEPDC1B, C11orf96, S100A16, HELLS, NOX4, PLEKHH2, PNMT, DCPS, PPP1R14C, EZH2, ACSS2, EGR3, CARD11, EDNRA, FLRT2, FABP6, UBALD2, SLC6A9, SYNGR3, UBE2S, TSPAN13, PHOSPHO2-KLHL23, CEMIP, NCAPH, GRM8, MGLL, ROBO4, IQGAP3, FOXM1, TK1, TOX2, PBK, PPP1R1B, PITPNC1, NMU, MIA, GDA, FGF14, FST, MYRF, MT1F, B3GNT5, TEX19, RELL1, TCIM, GABRG3, CENPK, ABI3, PKMYT1, STARD4, EMP2, CIDEC, NCAPG, CDC45, MYEOV, PRIM1, FREM1, C6orf141, IQCF1, DMRT2, SLC26A2, ACOX2, CEMIP2, ESM1, TBXAS1, ARHGEF2, EIF4EBP1, SH3RF3, SERPINE2, ANXA1, NPTX2, SCARA5, OXCT2, TGFBR3L, TAFA3, SLC16A3, OSBPL6, GALNT6, NRGN, AXL, CDT1, UHRF1, THSD4, JDP2, DNAH9, RAD51AP1, AJAP1, DIAPH3, MTHFD2, WDR76, TPX2, OLIG1, MYZAP, DNA2, HMCN1, AUNIP, MMP9, NUF2, AMIGO2, ITPRIP, CENPH, ARHGAP26, C19orf33, E2F2, RAMP1, RIPOR2, VEGFC, IL37, MMP10, TOP1, HIVEP3, PTPRN, PAEP, NT5E, SMAGP, APOBEC3B, PDGFB, FOXC2, UBE2T, TNNT1, PTPN22, WIPF1, RUMY2, BIRC5, CALHM6, TM4SF1, TESC, KRT14, ABCA10, DOCK2, SERTAD4, TRPM8, CYB5R2, KLRC2, BLID, HMMR, TTC29, STX1A, PAPSS2, NET1, STIL, COXFA4L2, KIF18B, KLHDC7B, HMGA2, GNGT2, FABP4, COL13A1, SPRED3, TMEM156, METTL27, H4C3, CDCA5, PTHLH, H4C1, RUMY1, KNL1, S100A13, SLC14A1, ANPEP, PLAU, ECSCR, SACK1B, SPRY2, TNFRSF21, ITGB5, NEDD9, SMOC1, IL1A, CNTNAP3B, CALB2, ATP6V0A4, TLR6, SLC7A11, BMP8B, FGF21, CYP27B1, CDC25C, ERRFI1, SFRP1, PHGDH, KIFC1, H2AP, BARX2, PLAUR, CD55, KIF2C, CENPM, SLC24A3, TGM2, PAK6, SLC1A1, IER3, LAT2, CDKN1C, CNTRL

Column: mmc9.xlsx-Sheet1-2_cluster_up
Caption: Supplementary data 9
Genes (1440): LARGE1, TRPC4, TAGLN, CHRM2, SERPINI1, RNLS, CTSO, KLKB1, MATN2, MXRA5, MAOA, KRT6B, C4BPA, SECTM1, CCN5, NIBAN1, TEK, GOLGA8T, PIEZO2, BGLAP, ECM1, GPR162, EDIL3, GRIN2A, PRKG1, BDKRB2, SLC8A1, FBXL7, PCDH9, VANGL2, SOD2, ARPC4-TTLL3, SYP, PKHD1, PCDHB3, PKD1L2, CNIH2, ENTREP1, DACH1, HSPB8, SPINT1, MAP2, MTCL1, CAPSL, CA8, CA12, FN3K, DOK6, PLSCR4, HLF, C22orf15, ATOH8, FCRLA, PLPP3, FOXF1, DUSP15, ADGRG2, H2BC15, KCNH5, LST1, FAT4, VGLL3, KLLN, PRRT2, CPE, XKR4, ZNF385D, DCX, KCNMB4, P2RY11, FHIT, ARL9, EBF4, SNX32, RAB27B, HSPA1A, ALCAM, TDO2, RPL21, SYBU, ARFGEF3, NXN, RTN4RL1, CELSR2, INHA, MSLN, VIT, MEF2C, NDST4, SUSD2, NIM1K, MYOT, TENT5C, DLX2, CCDC30, LRP1B, AGT, ARMH1, HRCT1, CAPN6, SNTG1, CFB, SMPDL3B, TAS1R3, CACNG7, NETO1, MPP7, ST6GALNAC5, STARD5, ZMYND15, SLC2A4, SGCA, CADM3, BASP1, HLA-F, COL12A1, C5orf46, IL34, AKR1C3, COL11A2, RPRML, ADHFE1, HLA-DOA, CYP46A1, PCSK1N, PLAT, AQP9, INSC, GPR155, NDP, PAX2, GOLT1A, PDCD1LG2, SLC22A17, SCN9A, PDGFD, FAM117A, CAPN3, GREM2, TMT1A, PBX1, GPR35, NAV3, ALDH1A1, INPP5D, PLAAT1, SLITRK3, FSCN2, HLA-B, PCDH17, GJA5, HLA-DRB1, SESN3, APOE, IL11RA, PLEKHA6, SOX4, RARB, TRO, NRN1L, RARRES2, LSAMP, RNASE1, MMP13, MKX, GPT, SPOCK3, ATP8B4, BCO1, SLC44A3, SIPA1L2, SEMA3B, ROBO2, GAS7, MEGF6, DOK3, CTSK, ARL17A, PALMD, LOC391322, LDB2, ZNF862, ZNF727, MASP2, AKR1B10, H2BC18, GABRB2, ITIH5, LYPD6B, RCVRN, OLFML2A, ZNF718, TUBB4A, GRM3, SEMA3C, FOLH1, GNRH2, APOL1, CLDN14, TENM2, RASGEF1C, BAGE5, MAP3K8, VCX2, CHRNA3, EGFL8, ROPN1B, LRRC17, CYTL1, CTSF, ANKRD2, PKIB, SLC35F1, SPINK13, MEOX1, PAGE2B, SLC4A11, BEX1, COL22A1, OSR1, CDH10, RMDN2, NAALADL2, SSBP2, CASP1, LGR5, MMP11, KCNK2, NCAN, RNF144B, HPD, BDNF, TICAM2, CRIP1, PAMR1, MDGA1, HSD17B2, TAPBPL, BMF, UNC5B, TLR5, OLFML2B, MAPK4, MUC16, ITGA6, RSPO2, CFTR, ZNF423, HLA-DRB5, PIK3R1, CELF6, TSNAXIP1, HLA-DOB, BIRC3, NTRK2, RPL10L, NFASC, AKAP6, RAB11FIP4, FAM135B, FAM78B, PDGFRL, CYSLTR1, P2RX7, ALK, PRRX1, LHX9, CLPSL1, DACT3, GAS2, PDPN, MFAP3L, PCDHA10, SORBS1, CACNA2D2, LRFN5, HLA-DQB2, PLA2G4C, BCL11A, SLC26A7, GLIPR1, TCN1, TNNC2, SETBP1, PLAC8L1, ZNF528, HAS2, PLXDC2, PCDHB9, WSCD1, TMEM38A, DNAJB5, PCDH10, TPRG1, CYBRD1, HECW1, CDH19, SUSD4, SDC2, BMP5, SCUBE3, MGP, MEIG1, LRRN2, SLC5A7, FBXL16, KHDRBS2, PASD1, GALNT15, TMEM178A, PRDM16, FCMR, RFPL2, TAS2R4, RSPH1, RNASE4, VWDE, CHSY3, PSORS1C1, MMP15, MGAT4C, ADAMTS13, LRP1, LRRC4C, ADAMTS17, ABI3BP, SCRG1, EFEMP2, NR2F1, GZMB, MAP1A, GPC5, DKK1, RUNDC3A, CCN2, ADAMTS5, SELENBP1, ANKRD24, FXYD1, RNF150, TMEM132B, PTX3, PRR16, HDAC9, LRRC75A, CSMD3, H2AC15, TXNIP, FLVCR2, ZNF135, TAS2R5, GALNT5, LRG1, GPR20, ICAM1, SLC25A29, NEUROG2, FIBIN, FZD4, ZNF835, VCX, TMEM63C, H3C8, ZFPM2, SLC15A3, CSAD, CD36, HMGCLL1, LTF, CD33, EMCN, MST1, NUAK1, INKA1, TGFB2, PDE1A, VTN, H1-2, FAM110B, COL14A1, ARMC12, KRTAP6-1, ANKDD1B, AMT, CLU, COL9A2, CNTN5, CAMK1D, FHL1, ASTN1, CGB7, SPINK6, EBF2, COL1A1, MAP1B, TNFSF13, BEGAIN, KITLG, PRSS12, FOXD3, LRRC15, MAFB, EEIG1, EDN3, FOXP2, CBLN3, IL16, SEMA6D, CD24, GOLGA8S, KCND3, PRDM7, CEND1, LIPC, COL5A3, HLA-G, FDCSP, GALNT3, ASS1, TMEM100, HYAL1, ZEB2, CCL2, PI15, PSPN, CALHM5, ITGB8, BAALC, RAB6C, DKK3, SCN2A, DLEU7, FAM209B, SAA1, VCAM1, COCH, CXCL11, CYP4X1, ARHGAP28, JUN, CIITA, NTN3, XG, MC4R, KRTAP3-1, MUC20, PTPRZ1, TNFSF13B, ATF3, USP2, TNNC1, TMEM178B, H2BC17, SDK1, MGAM, GABRA2, ZBTB32, H2AC6, VCX3B, TENM4, ADRA1B, TECTB, MMP1, HSPA12A, MMP24, NHLRC4, COL15A1, COLQ, ARRDC4, SLC23A2, ACP5, LURAP1L, NTNG2, GP1BB, FBLN1, DAB1, ALPK2, CES3, LAMP5, CNTN6, PI3, SLC34A3, CMTM5, ACTA2, GSTM2, HSD3B7, FRAS1, ARHGAP15, H1-4, DNAAF11, CTTNBP2, CSRP3, GARIN1A, C10orf90, FREM2, BPIFB1, OR2H2, RSPO3, NXF3, SERPING1, FMO3, ADAMTS2, LRRK2, CERS4, HSPB3, COL21A1, VSIR, IZUMO3, FGG, IFITM10, CRLF1, TMEM200A, GLT8D2, CSF1, SPTBN5, CPA4, PGM2L1, ARL4C, HLA-DQA1, CBLN2, B3GALT4, FGL1, RASL11A, PCDH7, FAM110D, PCDHB4, TNFRSF9, DPY19L2, NKX3-2, GALNT12, ABCB5, CXCL14, IDUA, SYT12, RDH5, TRIM48, IQCN, SLC2A6, LAT, CCL27, MMP19, ASPA, CYSLTR2, ZNF676, QPRT, LPAR1, FN1, OVCH1, CACFD1, DEPTOR, GABRB1, IRF6, RUNX2, KRT23, CFAP44, CFI, ASPN, KCTD8, PROS1, REC8, CA11, FKBP7, PLCL1, PTGS1, HLA-DPB1, CRYL1, KIT, ALDH3B1, MMP3, CCDC40, CORO7-PAM16, MAN2A2, ROR2, NTF4, PRIMA1, PCDHA3, PPFIBP2, MEGF10, CNTN1, STON1, ZNF703, TRIM74, CFAP70, SPATA45, LOC100533997, NTRK3, FAXDC2, HSPA2, CADM4, ABAT, AQP4, C1R, SPINK1, PRSS35, LRRTM4, PDGFRB, IL1B, CFAP299, CD68, TOR4A, CCDC85A, DCN, ARHGEF16, OMD, F8, ARSA, H2BC13, RASSF5, GAB1, SPANXD, HSPA1B, CPZ, GBP4, ENPP2, IL6, GPC4, PCSK2, PDZRN4, H2BC21, SLIT3, MYL9, SEL1L3, C1QTNF6, BST2, TTR, GAD1, PCDHB12, BGN, H4C5, LY96, RNF175, PCDH11X, MAF, TMEM171, VN1R1, MUC15, GJA3, PCDHA2, SCNN1D, LMO3, DTNA, H2AC12, SVEP1, RHBDL1, ORAI3, NCALD, SELENOM, PLXNB1, STON2, SELPLG, KCNJ8, JMJD7-PLA2G4B, H3-3A, S1PR3, ESRP1, ANKRD30A, STXBP6, IL22RA2, BBOX1, PRPH, DOK5, SHISA3, BRINP2, OR6C70, NRXN2, TTLL6, PCSK5, MAGEL2, GRAMD2B, STK32A, CNTN4, TNFRSF14, SLC16A2, COL16A1, DSC3, DYNC1I1, CADM1, GTF2IRD2, RGS9, CHST2, BTBD19, ENTHD1, ADAMTSL1, TMTC1, NALF1, SEC14L5, TMEM86A, ACY3, C1orf54, SEC16B, PRLR, MMP12, NKAIN4, OLFM2, H2BC12, DLX5, LUM, BOC, NELL2, RFPL4A, PAPPA, CFHR1, RASSF9, FOXD4, IL17RD, VASN, SLC9A9, PDZK1IP1, FCGR1A, RASSF4, CCDC180, TNFSF15, SMPD1, ADAMTS10, MUC1, ZBTB7C, COL5A1, GFRA2, UNC5C, TSHZ3, KANK4, MR1, EPAS1, LRRC7, TNFRSF10C, ENOX1, PCDHA9, ITGA8, CD7, TNFSF14, CYRIA, ARHGAP20, GDNF, PGM5, PLP1, ATP5MF-PTCD1, MYRIP, ROS1, CTSH, TAFA2, LENEP, VPREB3, PHACTR1, CRYAB, TTYH2, UBD, CAPG, DCAF8L2, IFIT3, CCDC146, SLC12A8, CHI3L1, CRYBA1, H2BC11, H4C4, LHFPL6, RERG, FAP, CHRM1, CXCL10, IGFN1, NID2, C4A, KRT5, PAGE2, IDO1, NTM, CFH, SCEL, PLPP4, PCDHGB2, LOXL1, PKDCC, IL32, TNN, FAM107A, AMY2B, DLX6, ZNF425, ID2, SAA2, TMEM253, ELF3, H3C10, PID1, PRSS23, FGF1, SULT1E1, NCAM1, B3GALT2, PCDHB13, SHBG, COBL, FAM167B, PCDHGB3, ITM2A, NR0B1, GLDC, CCDC39, SLC25A27, AVIL, MAL2, PCDHB7, ANGPT1, H2BC5, ADAMTS15, C16orf89, SEC31B, ZDHHC15, SLC27A6, DEFB131A, SCGB2B2, POSTN, GDF5, HLX, ERV3-1, PLXNB3, MPPED2, RTN1, KRTAP5-1, SYNM, H2AC13, RXRG, ARHGEF37, PROK2, KCNE4, RASGRP3, ATXN3L, COL8A1, TMEM273, FBXO2, MAGEH1, DNER, MYO3B, GRIK3, SLITRK6, NRG1, H3C12, HEPH, ELFN2, TLL1, ADARB2, C1QTNF9B, CD1D, TAC1, TMEM52B, GPNMB, NXPH2, LGALS12, MAGEA1, ATP8A1, CHRNA9, DCT, CYP1B1, FAM50B, FAM227A, PRAG1, NPAS3, FRMD7, CRISPLD2, NAT2, PTN, TMPRSS15, DEPP1, MOB3B, FGF7, TMOD2, VCAN, ILDR2, C3, SRCIN1, LUZP2, LGR4, SLC25A34, GPX3, IRS2, VAV3, ENPP5, P3H2, TMEM229B, RTP4, C8orf44-SGK3, SNCAIP, TSTD1, ADAMTS1, TLE2, PRELP, PLAAT4, KRT12, MMP28, DOCK8, ZNF536, CTNNA2, ZNF117, PDE11A, NEFL, MB, ENDOD1, TNIK, NEIL1, CLIC5, SOX6, XAF1, AXIN2, CALML6, VWA1, BCL6, SLC7A8, DMD, TGFBR3, C14orf132, ADRA2A, COL1A2, C2orf15, ANOS1, SPANXC, NPW, DLX3, RGL1, CATSPERQ, MICOS10-NBL1, NPTXR, TYRP1, PAPPA2, TFF3, CFAP96, CEBPD, RHOU, C5AR1, VXN, LGALS9, TMEM59L, KCNS3, CGNL1, INSYN1, CPED1, COL7A1, SNCA, IFI44L, NNAT, ACSBG1, NUPR1, GRIK2, C2, LMOD1, SLAMF7, FAM221A, PNCK, PPARGC1A, C6, HLA-DRA, COL26A1, VIPR1, OLFML1, KRABD2, NFIL3, DIO2, KLHDC1, RNF224, TRIM6-TRIM34, H4C8, ANGPTL1, RPRM, ASB2, ATP1B2, ZFP2, DMKN, NPR3, SLC40A1, PLA2G1B, PTPRD, TMEM8B, EIF4E3, PLXDC1, TTLL3, PCDH1, ATP8A2, FGB, KCNB1, TMEM47, CAPN14, SPON2, OGN, ZNF233, TIMP2, PCDHA8, RGCC, GAS1, FMO5, KCTD12, LACC1, SLC23A3, ST8SIA1, CHADL, PODNL1, PIGZ, ACSM3, HBG2, ACSS1, SNORC, SOX2, MYLK, SLC17A7, GPRC5C, NEXN, SPTLC3, OSR2, FLRT1, CSRP2, PPP2R2B, SORCS2, ADAMTS8, TGIF2-RAB5IF, HLA-DQB1, EIF4EBP3, MERTK, TMPRSS3, SNN, KCNT2, HPGD, COL5A2, CD74, PLEKHA7, CACNA1C, TNFSF10, ACKR1, EPB41L3, SCN1B, CCDC154, DUSP8, FAM171A2, TGFB3, ARRB1, SLPI, COL6A6, PENK, MME, SCN4B, DDIT4L, IZUMO4, H3C6, RAB26, FAM229A, ANGPTL7, TMEFF2, GAP43, FOLR1, TNNT2, CDK15, TP63, CCDC80, ADAM12, POTEH, IGSF11, ADAM21, GUCY1A1, TSHZ2, ZNF404, EPSTI1, L3MBTL1, TLCD2, GFRA1, L1CAM, H2AC7, KCNJ3, FAM209A, BLNK, ELOVL3, SYTL2, SLC44A5, COL3A1, SELL, SSC5D, GBP2, NFATC2, DSEL, IL24, AK5, SPARCL1, TMEM130, PCDHA12, PCSK6, MFAP4, ABCA8, THSD7A, TMEM132A, PRICKLE4, SHC2, LYPD6, PSG4, GATA3, FHDC1, PTGFR, THBS1, PARD3B, CRISPLD1, KREMEN1, RCAN2, LYPD1, AMPH, CUBN, SOX13, TAS2R10, RELN, SH3GL2, MMP17, MXRA8, EPHA5, SLC5A12, UBA7, ZNF648, PCDHGA10, VSTM2B, H1-3, CPQ, SLC46A3, NGFR, SLN, ESRRG, HS6ST3, DAPL1, TLL2, MAPK15, COL28A1, CYP27A1, CATSPERE, MELTF, ZSCAN18, ACSL5, BEST1, PBXIP1, CDC42EP5, TTC9B, CTNND2, DKKL1, SLC2A10, ZNF559-ZNF177, TEX22, FAT3, EGFR, LTB, BTC, SPP1, OLR1, ST3GAL6, PPM1H, PLCXD3, PPP4R3C, IFITM2, CGA, NINJ2, SCG5, CCDC3, KCNQ2, TRPM3, MITF, RHBDL3, SCIN, MUSTN1, LMTK1, RGS8, GPM6B, GSDMB, BMP4, TMCC2, IGSF10, GPC3, CHST15, STKLD1, PLEKHS1, CNTNAP2, DMBT1, CYP2E1, TP53INP2, PIK3IP1, ELAVL2, SLC43A2, OTOGL, DCLK1, P2RX4, SIAE, ZGLP1, PCDHB11, FGL2, PLPPR4, YPEL4, CDH6, PCDHB1, CCDC160, PRG4, VWCE, EPYC, PCDH18, CILK1, ZNF467, CERT1, PARM1, PKNOX2, TSPAN7, SULT1C2, KLK6, CLDN11, ZNF608, CCDC169-SOHLH2, ACAN, MYC, ANK3, NTS, LYST, TAMALIN, CHI3L2, RNF43, TEX36, TAS2R3, A2M, TFAP2B, EFEMP1, CTSS, SELENOP, GJA1, CLIC3, SOX9, CKB, FSTL1, TP53INP1, PLIN4, ST20-MTHFS, SNAI2, H3C4, IGFBP3, S1PR1, HLA-DMA, FXYD6, FANK1, FOXH1, SEMA3E, SOCS1, PDE5A, LSMEM2, TNNI3, AK8, GUCY1A2, CD200, AZGP1, PTP4A3, CRH, SULF1, CDO1, ID4, CIMAP1B, DRD2, BST1, SERPINF1, TNS3, RANBP3L, MXD4, ADGRB3, FOXP1, EPHX2, FAAH2, CARD16, ACKR3, ZNF503, H4C12, PCDHGA7, ZNF610, MPZ, FXYD3, PHACTR3, SEMA4A, F2RL2, SDK2, FGF5, UTS2, CYP2U1, DYNLRB2, CHL1, PEDS1-UBE2V1, ZNF208, HSF4, RSRP1, CPXM2, IL4I1, COL24A1, IGF1, JAKMIP3, H2AC11, SRPK3, S100B, IL18BP, SLC37A2, CHODL, HLA-DMB, ANTXR1, KRTAP7-1, STOX2, CYSRT1, LPAR4, CELF2, TIMP4, GRIA2, UCN, HCST, TRIM9, C7, ENTREP2, FGF22, HLA-DQA2, GJB2, PCDH20, LTBP1, TNFSF12, QRFP, SLC16A9, ABCA7, FLT1, ABCA3, TLR1, RSAD2, ACYP2, ABHD14A-ACY1, TMEM255A, CLPSL2, CDH9, TMEM74B, IL33, H2AC17, FBLN2, DKK2, PRUNE2, POPDC1, ODAD2, DEF6, SGCZ, ARHGAP24, ARMH4, H4C9, C1orf198, GAGE1, POTEG, IFIT2, SLC26A1, TSPAN11, C1S, TSPAN15, KRTAP13-2, KAT2B, SLC6A16, TRIM22, ZNF396, IL7, LOC728392, IFITM1, CDH18, ABCB4, NPB, EEPD1, LAMA2, NTNG1, CDH8, PILRA, TOX, PIANP, STARD13, TRABD2B, P2RX6, FMO1, ACSM5, EBF1, CLEC1A, SLIT2, SQOR, NFATC4, TMOD1, MOXD1, CYP4F12, COL27A1, ZNF239, CRYGS, SERTM2, CALCA, TRPV3, GASK1B, STIMATE-MUSTN1, NAV2, SLC38A4, CDC42EP1, HLA-DPA1, CDH7, SGCD, PROK1, EGLN3, SYTL1, RENBP, PDIA2, FAM20A, PCDHB14, ZNF728, THBS3, DLX4, SUCNR1, RHOBTB1, ST6GALNAC2, IFIT1, PLB1, SST, FAM13C, RNF152, LPAR2, TFAP2A, ITGA11, SDCBP2, ZBBX, COXFA4L3, CLMP, PCDHB10, BMPER, LBP, H2AC8, RALYL, PCBP3, SAMD12, LIX1, AOC2, MID1, SYT4, SLC16A8, FOSL2, ITIH4, TSPAN8, BRINP3, PTPRCAP, TNP1, CCDC183, COLEC12, GABRE, TENM3, RGR, TBC1D10C, MOG
